Paper: PMC8173128
Gene lists read by software from the paper's tables and supplementary files (Rummagene). Names were converted to human gene symbols, whatever the organism studied; row order is not kept.

Column: fgene-12-591623.nxml--Gene_marker
Caption: in HCC from GEPIA database. The correlation results are similar to those in TMER (**Table 2**)  The correlation between six hub genes and gene markers of monocyte and macrophages in HCC from GEPIARCD86CSF1RCD68IL10IRF5PTGS2CD163VSIG4MS4A4A
Genes (27): CD3E, ITGAM, CCR7, CD8B, IRF5, CCR8, IL10, HLA-DRA, ITGAX, MS4A4A, HLA-DQB1, STAT5B, CSF1R, CD8A, NRP1, HLA-DPB1, FOXP3, CD68, CD163, CD3D, CD2, PTGS2, CD1C, CD79A, CD19, CD86, VSIG4

Column: fgene-12-591623.nxml--CEP55
Genes (9): CD86, PTGS2, CSF1R, CD163, IRF5, MS4A4A, IL10, CD68, VSIG4

Column: Table_5.DOCX-0-Gene_name; Table_5.DOCX-0-Gene_symbol
Caption: HCC cohort, and only 28 DEGs existed in both groups (Supplementary Figure 4 and **Supplementary Table 5**)  Click here for additional data file
Genes (28): MYBL2, LIN28B, E2F7, PRRX1, ESR1, ACSL4, MKRN3, CLSPN, ITGA2, AXIN2, HOXA10, SIX4, KIF23, USH1G, CCNE1, DEPDC1, RACGAP1, HOXA3, FOS, CBX2, FOXG1, CELSR3, CDC25A, SOCS3, CEP55, CPEB3, RET, SALL3
